Paper: PMC12540239
Source: Rummagene, which extracts columns of genes from supplementary tables. Genes are given as human symbols even where the study used another organism, and not in the table's order.

Column: 12672_2025_3690_MOESM1_ESM.xlsx-同上-Table_S2_Genes_that_were_simultaneously_up_-_regulated_and_down_-_regulated_in_DEGs1_and_DEGs2; 12672_2025_3690_MOESM3_ESM.xlsx-同上-Table_S2_Genes_that_were_simultaneously_up_-_regulated_and_down_-_regulated_in_DEGs1_and_DEGs2
Genes (127): CD1A CD79A CXCL10 FDCSP CTLA4 CLCF1 CCL19 KCNN4 CTSK CXCL13 CD27 DEF6 CA9 HAPLN3 PIM2 ITGA2 TMEM156 TMEM176B LY6D SLC16A3 MS4A1 BATF CXCL14 TIMP1 SPRR2D CCL20 ISG15 MMP12 PDCD1 POU2AF1 RNF213 WNT10A DPP4 FCRLA UBD TIGIT NT5E ITPKA ANKRD22 RHBDF2 SAA1 SAA2 ADAM8 PSME2 MSC PLA2G7 MET SIRPG PLA2G2D TYMP ETV7 ADAMDEC1 TFPI2 SYT12 CDCP1 MELTF RGS10 EREG AIM2 BMAL2 TNFRSF18 LTF GJB2 PTPN7 MMP7 IL4I1 PDLIM4 SRPX2 VPREB3 PMAIP1 CPNE5 KLHDC7B SEMA7A IL2RA CARD11 VDR PLAU PHLDA2 FOXP3 VSIG1 LAG3 ADGRF1 IVL GPR87 SPRR1B GJB3 CDA P2RY6 WFDC3 IFITM1 STAT1 TNFRSF17 TRAF1 CHI3L1 S100A2 CXCL9 MMP1 CD19 CFB XDH TNFRSF9 OAS3 LTB CRABP2 CDH3 JAK3 MZB1 COL17A1 TNC COXFA4L3 CPNE7 MMP13 SLAMF7 TNFRSF12A IGLL5 RGS1 STEAP1 IL20RB S100B ADAM19 LIMD2 DERL3 CCL22 GPR84 KRT6A MMP9 DDIT4

Column: 12672_2025_3690_MOESM1_ESM.xlsx-同上-Unnamed_1; 12672_2025_3690_MOESM3_ESM.xlsx-同上-Unnamed_1
Genes (14): MAOA UNC13B ID4 FASN WIF1 CACNA2D2 BMP6 KLK11 FAM174B CKB PGC FOXA2 GKN2 FGFR3

Column: 12672_2025_3690_MOESM5_ESM.xlsx-vif_table-Gene
Genes (6): KRT6A CDCP1 CLIC6 FURIN MELTF P2RY13

Column: 12672_2025_3690_MOESM8_ESM.docx-0-Genes
Genes (18): SLC34A2 SLC16A3 FURIN GJB2 IL16 BMAL2 HLA-DMA GAB3 GJB3 MS4A1 CACNA2D2 UNC13B MELTF CDCP1 BTK CLIC6 KRT6A P2RY13
